Paper: PMC7781740
Gene lists read by software from the paper's tables and supplementary files (Rummagene). Names were converted to human gene symbols, whatever the organism studied; row order is not kept.

Column: KONI_9_1814515.nxml--Unnamed_0
Caption: two cohorts. The diagnostic value of single autoantibody for ESCC detection was illuminated in **Table 2**  Diagnostic value of 12 anti-TAAs autoantibodies in training and validation cohort for ESCC detectionTAAbsGNA11PTENP53SRSF2GNASACVR1BCASP8DAXXPDGFRAFBXW7MEN1EGFR
Genes (12): SRSF2, DAXX, CASP8, EGFR, GNAS, ACVR1B, FBXW7, GNA11, MEN1, PTEN, PDGFRA, TP53
